Gene lists read by software from the paper's tables and supplementary files (Rummagene). Names were converted to human gene symbols, whatever the organism studied; row order is not kept.

Genes (7): APC, CDH1, CHEK2, MUTYH, PTEN, STK11, TP53
Column: cge0086-0510.nxml--Gene_s
Caption: In March 20**1**  Genes included in ColoNext, associated cancer risks, and established syndrome-based testing criteriaMLH1MSH2MSH6PMS2EPCAMBMPR1SMAD4STK11APCMUTYH (biallelic mutations)CHEK2TP53PTENCDH1

Genes (8): APC, CDH1, MSH2, MSH6, MUTYH, PMS2, PTEN, SMAD4
Column: cge0086-0510.nxml--Gene_and_mutation

Paper: PMC4127163
